Source: Rummagene, which extracts columns of genes from supplementary tables. Genes are given as human symbols even where the study used another organism, and not in the table's order.

Genes (15): RRAGD, NFKB1, TNFRSF1B, EIF4E, LPIN1, CDK2, RPS6KB1, PIK3R1, EIF4EBP2, PCNA, INSR, CDK1, PIK3CA, FABP4, RPS6KA3
Column: fgene-12-636550.nxml--Genes
Caption: quantification and mRNA quantification, respectively. The sequence of all PCR primers is shown in **Table 2**  mRNA and miRNA Real-time quantitative PCR primer sequencesβ-actinPCNACDK1CDK2AKT-1CEBPαPPARγFABP4RRAGDRPS6KA3RPS6KB1LPIN1NFKB1EIF4EPIK3CATNFRSF1BINSREIF4EBP2PIK3R1mTORU6miR-150

Paper: PMC7901978
